Paper: PMC9484695
Source: Rummagene, which extracts columns of genes from supplementary tables. Genes are given as human symbols even where the study used another organism, and not in the table's order.

Column: pbio.3001782.s001.xlsx-1907003_Protein_Export_pvalue_0-Unnamed_3; pbio.3001782.s018.xlsx-S1B_Fig-Unnamed_3
Caption: Forty-eight proteins were identified with a fold change >5 and a p-value < 0.05 (**S1 Table**)  myc-BirA*-FOPNL BioID raw protein measurement.MS/MS comparison of 2 biological replicates of the myc-BirA*-FOPNL with the myc-BirA*. High-confidence interactors were defined as those with q value <0.05 and max fold >5.(XLSX)  Click here for additional data file
Genes (63): IPO5, LRRC59, TACO1, NSRP1, H3C1, MRE11, PSMA7, KIF7, VPS26A, MYO6, CCDC138, ASCC3, KAT8, CCDC14, MACROH2A1, NOP53, MPC2, POLR1G, KIAA0586, CEP350, GTSE1, CCDC86, TBC1D31, RB1, EPB41, NKAPD1, ZC3H15, NUFIP1, CENPU, NUFIP2, SSX2IP, MACROH2A2, PCM1, ERC1, TMEM205, EFR3B, DHX16, IRF2BP2, NCOR1, TCOF1, NAV1, MYO5A, MED1, MAP7D2, UIMC1, TTF1, CCDC18, TAF15, KRT73, RBM26, SERPINB4, CCDC77, RBBP6, PPP1R10, LTF, CSPP1, FARP1, TAF3, H2BC12, FBRS, CEP131, H2BC11, RPL17

Column: pbio.3001782.s018.xlsx-S1_A_Fig-Unnamed_3
Caption: blue. Both rows and columns were clustered hierarchically. Source data can be found in **S7 Data**  (A) Raw data of the proteins identified in myc-BirA*-FOPNL + tet versus myc-BirA*+ tet, made with Qlucore to construct the volcanoplot. (B) Raw data corresponding to the heatmap. (C) Original western blot corresponding with S1D Fig. All raw data are included. Data corresponding with S1A, S1B and S1D Fig.(XLSX)  Click here for additional data file
Genes (1576): WDR36, ZNF711, DDX10, ZC3HAV1, TAGLN2, FANCI, CC2D1A, IQGAP3, RBM10, NOL11, MBD1, TOP2B, RNF40, GMPS, RGPD2, ZNF384, EIF3D, CPSF7, WIZ, ACACA, ZBTB21, RNPS1, CRNKL1, ERMP1, KRT17, MED1, PRR12, TRIP12, NRDE2, RPS19BP1, DYNC2I1, TAOK1, SEC16A, DNTTIP2, KIF4A, SRP68, RPS7, SERPINB4, WDR82, PLEC, NONO, POM121C, TRIM27, CCDC50, DDX54, MZT2B, GTF3C4, ENO1, RBM5, EIF4A3, WDR33, MTA2, MEN1, ESYT1, DBN1, SEC22B, GNB2, NKAPD1, WDR46, TP53BP1, ACTA2, ZNF518A, NDUFS3, KAT8, CDCA5, TRIM56, SUN1, GTF3C3, CBX8, SUMO1, TMEM201, SMARCA2, SYMPK, PHF3, EXOSC1, RPL35A, ZNF106, TCP1, YWHAZ, EPRS1, SNRNP200, KDM1A, SPIN1, LRPPRC, HSPH1, LMNB2, CROCC, CLPX, HBB, RPLP0, PTDSS2, IMP4, TARS1, AIFM1, NACA, POLR1A, RIOK1, YTHDF1, PHB2, THOC5, NSD3, JMJD1C, UTP3, BPTF, PPHLN1, PRPF4, MYO5A, PHC1, GTF3C2, WDR1, PCBP2, ST13, SRSF10, RPL36, RPS19, AFF4, TOMM22, ZCCHC17, TSLIG3A, RING1, CKMT1A, ZNF292, EXOC4, NDC1, CEP128, VCP, ERLIN1, CLIC1, HNRNPUL2, PCM1, CSTF2, CCDC138, PES1, XPO1, RSRC1, FLNA, IPO4, RPL7, DROSHA, SFSWAP, ZC3H15, NKTR, HNRNPD, WDR75, YTHDC2, ZC3H4, MLLT6, USP11, EZR, EFR3B, ICE1, BACC1, SEC61A1, NUFIP1, NUP62, ATXN2L, GOLGA3, KAT7, IMMT, CTNND1, NMT1, TKT, LPCAT3, SF3A2, KDM5A, AUP1, NOL9, ITPRID2, IMP3, GPHRA, ERLIN2, IRS4, GPI, SRSF2, PLRG1, NSA2, SFXN2, NUP88, CPVL, LEO1, NUP107, MAP7D2, SMARCB1, BRD3, ATXN2, MDC1, PGAM1, KRT19, PABPC4, SLC30A6, SART3, ANLN, MTARC1, CCT6A, ACOT9, HSD17B4, DCAF7, DNAJA1, MCCC1, XRN1, KRT13, NARS1, SP110, FLOT2, ZC3H14, AGAP1, LLPH, CAMK2D, MYL12B, C1orf35, SMARCC2, SAFB, CHERP, ARID3B, SUDS3, PSMA7, VPS45, XPC, RBM39, PCF11, BMI1, CCNT1, NDUFB8, SIPA1L3, EPB41L2, RANBP1, NIPBL, ARCN1, RPL18, KIF7, SMC4, THEM6, BCOR, H2BC11, RB1, SNRPD2, H4C1, HNRNPA3, WDR5, USP36, ZRSR2, APC, SRSF6, MCM2, SUGP2, PCID2, HSPB1, NELFE, CKAP5, NUP155, RPL38, NLE1, GNAI2, L3MBTL3, SEC63, SCAF4, EIF2B4, SORBS2, BATF3, DAD1, KPNA2, AKAP9, BOD1L1, NOB1, RAD18, RBM14, APOB, PRDX4, SLC25A6, UTP15, ACTN4, RFC5, EIF5B, RER1, AHCTF1, DHX33, RPL11, CDK1, DDX46, TP53, SCO2, TOX4, TRIM28, RPS3A, H1-2, ASPH, OSTC, SERBP1, ADAR, EFTUD2, WAPL, HCFC1, NKRF, CCT7, LAS1L, TFIP11, DHX9, NDUFV2, KPNA6, AGK, MYO19, EEF1D, BYSL, HSPA9, EXOSC3, TRIM25, CCAR1, RUVBL2, SIN3B, SF3B2, HDAC2, RABL6, PAK1IP1, NDUFA9, CDCA8, BRD7, ADNP2, AP3D1, RPS18, PSMD3, RECQL, NCOA5, PHRF1, UIMC1, TAF6, RIF1, FASN, ATP5MF, USP10, SYNE2, PTRH2, RPL7L1, DNM2, LMNB1, ZC3HC1, DOCK6, HTATSF1, CENPU, GAPDH, RBM12B, RACGAP1, ACADM, HSPA1A, YTHDF2, ALDH18A1, FBRS, ANXA2, ATXN7L1, PLEKHA7, CAD, TRAP1, ABCF1, GNB1, PHF8, AHNAK, ARG1, PPIG, GLO1, PHB1, ADD1, MTDH, MOGS, SFPQ, SCAF1, CDK11B, PCCA, UBA2, PRDX3, MED19, SNRPD3, RBM25, H1-0, PHC2, ITPR3, RRP1, UTP18, PARN, GAS2L3, NUP93, HAUS8, UTP4, RPL26, BCLAF1, ABCD3, ZC3H18, NUP43, RBM27, TM9SF3, C19orf47, MTF2, CCT4, CHAMP1, COPG2, PCNT, EEF1A2, UBAP2L, WDR6, SRSF9, KRT6C, BRCA2, CHD7, ENTR1, RAI1, ERAL1, MYBL2, EMD, DDX41, NUP153, RBBP7, CWC25, SLC16A1, CUL4B, DDX24, COX15, KHSRP, SUZ12, TUBB, GLRX3, CCDC47, NUP35, PDLIM7, PRMT1, LBR, RPS9, EIF3A, INTS13, SRCAP, SRSF7, SPCS1, TUBAL3, DNAJA2, RCOR1, NUP54, DDX47, RUVBL1, PARP1, ALYREF, DDX3X, HDGFL2, ITPR2, DDRGK1, TOP1, SRP9, ILF2, ACTR2, ENAH, ARRB2, NUP58, MACF1, RPS13, DNAJC21, CS, RPS17, NOMO2, CACTIN, PRP4K, MAGT1, CSTPP1, POLR1E, LRWD1, UBTF, MTA1, RPL10, SMC3, ZG16B, ACLY, PRCC, THRAP3, RBM17, NCAPG2, MPHOSPH9, HBA1, PRPF8, DNAJB12, JPH1, RPRD1B, ASPM, GK, PC, PPP1R10, GNAS, NUP205, XRCC5, H1-3, RAN, MYO1C, SF3B6, CIRSR, ARPC1B, SURF4, ERICH1, NIFK, CBR1, HMGXB4, L3MBTL2, PIGT, SRSF11, ERBIN, ZFX, DYNC1H1, ACTR3, CIZ1, MDK, NOC4L, KRT79, DVL2, SNW1, SPTBN1, EMC8, FLT1, RBBP4, VIM, FBL, TCERG1, XRCC6, NOP2, EXOSC4, GLS, NUP188, CNTROB, LRRC59, RBM23, GGCT, MCM7, PDLIM5, RPL5, SF3B3, ACADVL, MLLT10, RPL3, INF2, U2AF1, PHF2, DHX16, ELAVL1, DNAAF5, YLPM1, RPS2, DDX27, DHX15, POLDIP3, ATP5F1A, MAGOHB, FANCD2, KRT9, NSRP1, MDN1, HSD17B12, WDR43, BCAS2, NPM3, PDS5A, ANKRD17, CKB, LDHB, NOP14, CHD1, PDCD11, DSG2, EXOC7, JUN, LYAR, SEPTIN9, BAZ1A, VDAC3, CCDC43, ABCF2, KRT4, THOC6, PPIB, LDHA, RRP8, CGN, RPL27A, BRIX1, IGF2BP2, MEPCE, MEAF6, AKAP8L, ZNF687, SNTB2, COPA, MCM4, CMAS, PKP4, THOC1, SLC25A1, NUP214, RFC1, TGM3, ACOT7, SFXN4, DDX39A, LUC7L, EEF2, SCAF11, HELZ, PRRC2A, PTPN13, GART, TSFM, FSAF1, CNIH4, HNRNPM, TPR, INTS12, KDM3B, PRPF40A, LIN54, EEF1G, CHD3, RPS5, TBCB, ZMYM1, EIF2S2, CAMSAP1, GABRA3, CSTF3, DDX50, EIF4G2, LCOR, CLP1, RBM22, RPS11, NSD1, VAPA, ZCCHC9, MTHFD1, TUBA1B, KTN1, LARP7, DNAJB6, KNOP1, FHL1, CWF19L2, SMC1A, CLINT1, GATAD1, CTPS1, CENPV, RTCB, YARS1, SGF29, KIF2A, FXR1, DEK, U2SURP, SRPRA, NVL, CLMN, REXO4, CHLSN, PABPC1, ZNF638, PPIL3, MSH2, RBMX, GTF3C1, DDX21, TMEM165, HS2ST1, KRT1, RPL27, PHF5A, TIMM44, SYNE1, HNRNPA1, RPL17, HIRA, MAP7D1, ALDH7A1, WDR62, UTP20, ARPC2, ARPC4, TRAM1, CTTN, TMEM43, RPRD2, AFDN, DDX18, CDC16, ERC1, MTHFD1L, NUFIP2, SRFBP1, NOP9, PREB, GNL3L, FAU, FBXO11, POGZ, LUC7L3, ZFP91, ADNP, RPL19, MGA, HNRNPH1, CEP131, ZMYM4, CENPC, PPIL4, GTF3C5, DDX39B, LEMD2, RPS15A, APRT, KRT8, CBX5, FABP5, NDUFS7, CEP170B, SPCS3, NAT10, SREK1, CTNNB1, INTS7, ILF3, H3C1, SUCLG1, SLTM, SLC25A3, MLLT3, ATP13A1, RRP12, SRSF1, CPSF3, KNL1, CPSF1, RPS20, EMSY, LMNA, SRRM1, FARP2, GNL2, MRE11, RMDN3, SEC62, RPL7A, ZNF281, NSUN2, AHCY, GTPBP1, CPSF4, TMEM263, TMED10, SUCLA2, EPB41L3, PML, FIP1L1, MKI67, RSBN1L, EIF3L, RRP1B, FKBP8, ESYT2, MSH6, TMPO, SRPK2, TERF2, RSL1D1, MYCBP2, ZNF740, PRRC2C, PRPF19, MAP1B, CDC73, KRT33A, CEP170, CKAP4, FAR1, PKP1, NFXL1, MTX2, MSI1, PPIA, WWOX, RTRAF, CKAP2, MLH1, TRRAP, GPATCH4, RPS4X, PGRMC1, KRI1, MCM3, NCOR1, CTSD, EP400, USP5, KRT10, PSIP1, S100A7, HSP90AA1, DOT1L, CENPQ, LSM14A, ATAD3A, DNAJC2, MYH10, H1-4, HEATR1, SFXN1, KIF20A, ASNS, GAR1, POLR1C, SSR4, ACIN1, EMC4, ESF1, RFC2, PTBP1, RPL32, EIF2B5, TMEM97, RPS8, SAMM50, TAF5, EIF3B, GKAP1, SON, AZGP1, NUP50, CD59, RPL23, STT3A, BLM, MYO5C, PCBP1, USP7, YY1, RCC1, LTN1, TMEM237, KMT2B, CHAF1A, DNAJC11, SUPT5H, KRT18, GTPBP4, SEMG1, PI4KA, NOC2L, PRDM2, BZW1, HASPIN, PPP1CC, NDUFS1, RPS3, PSAT1, CCT8, IQGAP1, NEMP1, RPL12, ALDH3A2, SLC25A4, ZNF48, TRIP13, USP42, SHMT2, ZRANB2, PPIL1, PHGDH, ATIC, VDAC2, NBN, PHF6, CCDC14, ZNF512, CDK12, YTHDC1, GCN1, ACTG1, ATAD5, HNRNPR, BAG2, PCBP3, RSBN1, MYO1D, RFC3, RPS25, HAUS6, DDOST, NUP133, SCAF8, ANKRD26, ASCC2, KIAA1217, PGAP1, RPRD1A, SSB, KIF14, CPSF2, RPL15, ZNF516, UTP14A, GTSE1, ACTB, BUD13, PPP1R12A, LIG3, ZNF598, MPC2, BOLA2, SNRNP40, DOCK7, FLNB, VDAC1, ETFB, DCAF13, EBNA1BP2, HNRNPDL, ORC4, SLC25A13, RPS6, LONP1, PWP2, CHD1L, RRBP1, MLEC, TMTC3, PAF1, KPNB1, RAB13, PBRM1, RPS21, PHC3, RCC2, SETD2, MORF4L1, DDX17, SLFN11, TMED7, RPL30, TSLIG3B, EIF1AY, ODF2, CDC40, HRNR, ALMS1, BBX, WDHD1, GLUD1, PQBP1, FYTTD1, PTGES3, DGAT1, KIF23, SYNCRIP, FTSJ3, EMC3, CENPF, ALB, POLR2B, EEF1A1, ATXN7L3, HBS1L, MCM10, SRPK1, WDR74, NUCLEOLIN, ZMYM2, RAD50, CANX, CSDE1, RACK1, EXOSC10, DDX23, CSNK1G3, MAD2L1, MCU, ZNF644, SCML2, MSL1, SRP72, CAPRIN1, LEMD3, MFAP1, ATP6V0A1, VRK1, SMC2, TUFM, NAP1L1, ATAD3B, PUM3, KRT6A, BRD2, DDX5, POLDIP2, MCM3AP, ASCC3, MATR3, TAMM41, HNRNPA2B1, NPAT, SPTY2D1, QKI, BOP1, LARP1, ZC3H11A, DCAKD, TOMM40, ARFGAP2, DHX8, SART1, YWHAE, SNU13, KRT16, ANKRD11, PDHA1, RPSA, SAMD1, ARHGDIA, SUN2, POLD3, SSRP1, AAAS, OAT, SF3A1, TUBA1C, FYRD1, RP9, RALY, MACROH2A1, HNRNPH2, BLMH, DSC1, DARS1, HNRNPH3, TCOF1, DDX42, WDR3, ACSL3, TADA3, RPL13, HSP90AB1, ARL6IP4, CNOT1, TTLL12, EIF2AK2, MYO1B, RPL10A, NOP56, TACO1, SCRIB, SUGP1, SNRPE, PGAM5, GOLGB1, IARS1, SLC2A1, IGF2BP3, GPATCH8, RPF1, DDX31, YWHAQ, SLC30A5, JUP, HNRNPL, LUZP1, NSD2, HNRNPU, LRIF1, KIAA1328, CACNA2D1, ATP5F1B, DST, KIF18B, RPS27A, SND1, HNRNPK, PLK1, SNRPF, PRSS1, STRAP, CLASP1, ESRRA, PTPN1, YEATS2, CEP192, NUP210, HADHA, ZNF280C, HIRIP3, CHD8, RAI14, BRWD1, RYBP, RBBP6, RHOT2, SKA3, RPL14, GLE1, FN1, PPP2R2A, SMNDC1, MCRS1, CXXC1, GIGYF2, DDX20, ORC2, USP48, UPF3B, U2AF2, VPS35, PFKM, H1-5, FLOT1, TBL2, ZNF207, INO80B, WAC, RPL22, RNF2, TMEM33, PRDX6, OCLN, CCT2, CTNNA1, SAP30BP, NCAPD3, SPRR1B, TMA16, IGF2BP1, TFCP2, CSE1L, PHIP, SH3RF2, KIAA2013, DDX56, CBX3, NUP160, NPM1, SNRPD1, WDR12, PPP1CA, TAF3, NDUFS4, H2BC12, CAT, NKAP, RRP7A, TAF15, SMCHD1, MYBBP1A, HERC2, PHF14, CEP43, ETFA, NEFL, IMPDH2, UTP6, TAF2, RPS12, SCML1, NOL10, GRAMD1A, SAR1A, DPF2, KRT77, SAFB2, MGST1, RAB5C, CAPZB, KPRP, RPS27L, NOL12, C1QBP, SRPRB, ORC3, SENP3, ATP1A1, PINX1, EED, EPB41, TARDBP, BANF1, CSTA, RPS14, POLR2A, EWSR1, RSRC2, RPN1, CCDC86, CBX2, CDCA2, XRN2, UTRN, KRT78, NDUFB3, TCF20, ARGLU1, DDX52, SF3B1, CSPP1, UACA, EIF5A, DNMT1, SIN3A, TEX10, SIPA1L1, KRT2, THOC2, NSMCE4A, S100A9, VPS26A, MECP2, RAVER1, TUBB4B, SNIP1, EIF4G1, CEBPZ, EMC1, BRD4, SVIL, RBM26, INO80C, AFG3L2, CHD6, PNN, ATAD2, HSPA8, CDK13, FKBP3, KAT6A, MAP4K4, BZW2, RPL23A, ARF3, LTF, ELOA, ACAT1, PDS5B, TMEM38B, NOC3L, LTV1, HP1BP3, MORF4L2, RBM34, DBT, DHRS7B, SNRNP48, SUB1, RPL21, MAP7D3, SLU7, CCDC77, MDH2, PGK1, CHD4, MT-CO2, HSPA4, RBM4B, ACO2, KIF22, SOAT1, MRGBP, DSP, PRPF6, RPL13A, DDX51, SEC13, WDR48, SRSF3, PARD3, TENT4B, SMPD4, DCD, ZBTB33, ZNF608, NGDN, NME1, HSPD1, KIFC1, RBM33, HMMR, MACO1, TASOR, IPO5, ALG8, NAMPT, PKP2, SNRNP70, ATRX, EIF6, AIMP2, KIF2C, H2AC4, DHX30, RAB1B, TPX2, CSNK2B, KIF20B, DPY19L1, MRTFB, KRR1, ZNF148, PIK3R2, SLX9, BMS1, HSD17B10, STT3B, UBA1, IFT74, CDC27, FARP1, DKC1, BRD9, SPTAN1, CNOT3, SMARCA4, CAPZA2, H2AZ1, TBL3, BRIP1, HNRNPC, MYEF2, TM9SF4, RBMX2, DDX1, CCDC18, CHCHD3, GEMIN4, TIMM50, SLC25A10, POC1B, MYO6, KDM2B, TCHP, TMEM205, TOR1AIP1, NUP42, MPHOSPH8, TUBB6, RAD21, PKM, SLC25A5, MACROH2A2, NUDT21, RPL4, HSP90B1, H1-10, B3GALT6, ZNF512B, UFL1, ATP2A2, FRG1, AIMP1, INA, RPF2, NUP98, ZMYND8, SLC25A11, PPP1R9A, UBN1, DIDO1, ZFR, ERH, DHX37, SNRPB, ANAPC7, DVL3, IRF2BP2, SENP1, SERPINB12, CCT3, CTBP2, TJP2, CCAR2, EHMT1, RBM15, THOC3, KRT73, MIB1, MKRN2, DSG1, ZNF318, TENT2, ERCC3, CACYBP, DMAP1, NCOA6, INTS8, RARS1, SNRPC, RANGAP1, POLR1F, FKBP11, S100A8, TOP2A, ZSWIM8, SLC35E1, NAV1, PSMC2, SPTBN2, NOP58, TJP1, SURF6, OSBPL8, TMEM209, RPL24, PA2G4, NOP16, FUS, NUP85, COQ8A, ZNF326, INCENP, PHF20L1, CEP152, EIF4A1, GEMIN5, WRN, RBFOX1, GPATCH1, PELP1, P4HB, RPS24, MYL6, ARL6IP6, TUBGCP3, CFL1, RREB1, BAZ2A, NOLC1, EDC4, HMGB1, ARHGAP21, NFRKB, KRT84, DYNLL1, ZNF609, MCM6, NDUFA12, NHP2, CALR, RBM28, SMARCA5, ZC3H8, AURKB, HMGN1, LARS1, MPHOSPH10, REEP4, IQGAP2, GTF2I, RIOX1, BAZ1B, ARHGEF2, AGPAT3, FUBP3, MYH9, EEF1E1, EP300, RLF, OFD1, DNAJA3, CDH2, MCM5, KRT14, ATF7IP, NUMA1, BRCA1, UBE2I, PHF20, PUF60, SRSF5, PRKDC, BUD31, TECR, NOM1, RPLP2, ALG10, ANKRD12, MED23, SRRT, SEH1L, TRMT10C, ZC3H13, RRS1, COIL, CDC5L, WDR18, CEP72, TNPO1, KHDRBS1, PRPF38A, NOP53, PPP1R9B, RPN2, WDR77, STAG1, CEP350, FLG2, OTULINL, HDAC1, PFN1, ZMYM3, HACD3, MPRIP, EPPK1, PRDX1, NEDD1, KMT2A, VPS72, PPP1CB, CTCF, MLLT1, CREBBP, SETSIP, EIF2S3, HNRNPF, GNL3, EXOSC9, KIAA1671, RPL6, RPS10, FXR2, RFC4, VARS1, DARS2, PRMT5, PIP, SMN1, PIAS1, INTS4, RPS16, CCT5, SSX2IP, C8orf33, TBK1, CASP14, C12orf43, PRPF38B, TTF1, CAPZA1, TPI1, RRP9, SPEN, RPL18A, AFF1, ZDBF2, KRT5, NXF1, UPF1, RBM8A, RGPD8, WDR83, DRG1, SUPT16H, UBN2, PFKP, LIMA1, POLR1G, FAF2, ADD3, LUC7L2, RBBP5, XAB2, CLTC, VAPB, HELLS, ZNF217, TBC1D31, DACH1, PPAN, BUB3, RAE1, MBOAT7, TNRC6B, RANBP2, HSPA5, STAU1, SRRM2, EHMT2
